Paper: PMC9468554
Source: Rummagene, which extracts columns of genes from supplementary tables. Genes are given as human symbols even where the study used another organism, and not in the table's order.

Column: CTS-15-2135-s002.docx-0-Unnamed_0; CTS-15-2135-s003.docx-0-Unnamed_0
Caption: the only 1.2‐fold higher N‐desmethylsertraline‐to‐sertraline metabolic ratio (MR) in CYP2C19 PMs versus NMs (Table **S3**)  Table S3  Click here for additional data file
Genes (5): AMACR CYP2B6 CYP2C19 GNE PRB1
